Gene lists read by software from the paper's tables and supplementary files (Rummagene). Names were converted to human gene symbols, whatever the organism studied; row order is not kept.

Genes (6): APC, EYA1, PPP1R12A, SPAST, STS, TRIO
Column: DataSheet1.docx-0-HI_TS_gene
Caption: Click here for additional data file

Paper: PMC9549601
